Paper: PMC9039265
Gene lists read by software from the paper's tables and supplementary files (Rummagene). Names were converted to human gene symbols, whatever the organism studied; row order is not kept.

Column: DataSheet_1.docx-1-Genes
Caption: from the GEO database (https://www.ncbi.nlm.nih.gov/geo/). The summary of the demographic information was listed in **Supplementary Table 1**  Click here for additional data file
Genes (455): ITM2A, CLEC10A, CPVL, ICAM1, PPP1R18, LAMP3, EPSTI1, IL15RA, SLAMF8, TMEM106A, RNASE1, PRNP, PLEKHA4, IL18, NCF2, ANXA1, RCSD1, LGALS2, GZMK, PLA2G7, CD3D, SLC16A3, ADA, COTL1, CTSS, ITGAM, LHFPL2, CASP1, SLC43A2, ITGAL, SLC7A8, LSP1, C1QB, LCP2, ARHGAP4, MARCKS, LIMD2, CD37, RASSF2, CD96, SOCS1, LPAR6, ATP2A3, F10, FCMR, ADAM8, B2M, MLXIPL, CXCL13, INPP5D, LCK, PYCARD, TNFRSF4, C1QA, SIGLEC9, ITGB2, TBC1D10C, LGALS9, IKBKE, PLAUR, PSMB10, CARD6, MCUB, SELENOM, MSC, GBP4, CD44, MS4A6A, CD48, SLC7A7, MICAL1, SASH3, PPP1R16B, ALOX5, STAB1, PDCD1, HCLS1, CYTH4, PLAU, FGD3, PTPN7, ARHGEF6, GPNMB, FABP3, SLFN11, ITGB7, PILRA, FMNL1, LAIR1, AKNA, EMILIN2, OAS2, GLIPR2, F13A1, MMP19, FPR1, CXCL11, GSTP1, TAP1, CXCR6, CORO1A, SCN1B, MMP9, OTULINL, TMSB4X, PSMB9, CD27, AXL, LGALS1, RAB20, GPSM3, ST6GALNAC4, LY96, OSMR, UBD, CETP, GBP5, SYK, IMPDH1, CXCR4, MS4A7, SH2D2A, HAVCR2, CD72, PDE4B, ENO2, PAG1, LCP1, SLC2A6, RAC2, DOCK11, STK17B, CD4, APOBEC3D, ARHGAP45, CCDC88B, CCL19, SLC15A3, PLEKHO1, STX11, IL10RA, VSIR, TRIM22, DUSP5, APBB1IP, IL18BP, DENND2D, TYROBP, GNA15, NFAM1, PTAFR, ANO9, S100A11, IFI16, NCKAP1L, TMSB10, IFI27L2, CSF1R, RUNX3, ARHGAP9, THEMIS2, AMIGO2, APOBEC3G, CXCR3, CALHM6, ANKRD22, AOAH, ARL4C, CTSC, YBX3, SIGLEC1, IL2RB, SLA, PTGER4, SH3BP1, CCL18, SLAMF6, CD86, SOD2, GAL3ST4, BIN2, GMFG, IER3, SELL, EVL, MARCO, CD8A, CMTM7, GPR183, TNFRSF1B, RPS6KA1, ABI3, ADA2, NKG7, IGSF6, ETV7, IGLL5, SDC3, CFD, BCL2A1, BATF2, NLRC5, MSR1, SLC1A3, CCL3L3, STAT1, CD3E, AKR1B1, JAK3, WIPF1, PLAAT4, FXYD5, EMB, FGR, RGS1, SLC9A9, NFKBIE, HMOX1, PLK3, CHST11, MTHFD2, TNFRSF18, TNFSF12, SPI1, TM7SF2, HSH2D, PSTPIP1, FCGR2A, SPOCK2, ADAP2, FGL2, GPR34, LFNG, CCR5, SLAMF7, CD7, CCR1, CD5L, GIMAP2, CD69, SH3BGRL, CLIC2, ELF4, RENBP, ITGAX, BATF, ARHGAP30, TCN2, CARD11, FCGR3A, STK17A, GIMAP6, S100A6, LY86, TLR4, ARHGDIB, PLEKHO2, SMOX, TMC8, CFP, ACP5, CXCL1, ACSS1, VCAM1, MYO1F, RGS19, CD8B, GLIPR1, FERMT3, RELB, CXCL10, GZMH, SELPLG, TNFSF13B, GZMA, TAP2, PALLD, CCL3, LAPTM5, IL7R, CYTIP, AIF1, GZMB, S100A4, TGFB1, UCP2, RASA3, CD79A, S100A9, MAP4K1, RASSF5, GYPC, MZB1, DOCK10, APOBEC3C, CD83, EMP3, MNDA, FCHSD1, GMIP, DOK1, SERPINB9, MILR1, PRF1, LIF, IL2RG, DOCK8, ISG20, SRGN, SAMD9, MPEG1, CD300A, KLRB1, IL18R1, CD52, LST1, CD163, CD6, CARD16, DAB2, CIITA, HCK, PIK3CD, ADAMDEC1, CAPG, SLC1A5, PTPRC, RAB7B, ANXA5, GBP1, MX2, CCR7, PCED1B, LTB, CD5, ZNF385A, IDO1, XCL2, TIPE3, SAMD9L, C1QC, CCL4, LRRC25, DOK2, NCF4, CSF1, JCHAIN, MVP, RNASE6, CXCL8, FCN1, RARRES1, PLEK, RAB42, CTLA4, APOL4, PARP8, CSF2RA, MSN, PTGS1, TRPV2, CMKLR1, FCER1G, EVA1B, CD74, SEL1L3, SIT1, EBI3, CLEC7A, CD1C, BASP1, SIGLEC14, FYB1, LAT2, JAML, RGL1, RPP25, IFITM1, CD53, S1PR4, GIMAP7, CLEC2B, LYN, CYBA, CST7, PLEKHA2, ALOX5AP, SH3BGRL3, TMEM156, RASAL3, RAB3IL1, CD163L1, TMC6, STAT4, PSMB8, DEF6, CXCL9, HCST, FPR3, FOLR2, BLVRA, UBE2L6, NBL1, PLBD1, SAMSN1, IRF1, TIPE2, DUSP2, LDHB, EVI2A, TNFAIP8, ARPC1B, VSIG4, IL4I1, CD209, RGS10, GIMAP4, FCGR2B, CCL5, PIK3IP1, ABCC1, TREM2, TLR2, HK3, IRF8, SLC2A3, EVI2B, HAPLN3, VAV1, IL27RA, RGS2, FABP5, C1orf162, C3AR1, PLTP, CCL4L1, C5AR1, GZMM, UAP1L1, CD300LF, LAG3, CD2, WAS, GPR171, MS4A4A, LILRB4, SIGLEC10, CSF2RB, SAMHD1, LPCAT4, CYBB, BIRC3, CTSW, CMTM3, NFE2L3
